Paper: PMC10811018
Source: Rummagene, which extracts columns of genes from supplementary tables. Genes are given as human symbols even where the study used another organism, and not in the table's order.

Column: fimmu-14-1321228.nxml-Table_1-Markers
Genes (23): CCR7, CD101, CD226, CD27, CD44, CD6, CD69, CD70, CTLA4, DPP4, ENTPD1, FAS, FOXP3, GPA33, ICOS, IL7R, IL9R, ITGAE, NT5E, PECAM1, SELL, TIGIT, TNFRSF18

Column: fimmu-14-1321228.nxml-Table_1-Alternative_name_s
Genes (17): CCR7, CD226, CD70, CTLA4, GPA33, ICOS, IKZF2, IL9R, LAG3, LRRC32, NRP1, PDCD1, PECAM1, SELL, TIGIT, TNFRSF4, TNFRSF9
